Paper: PMC6691263
Source: Rummagene, which extracts columns of genes from supplementary tables. Genes are given as human symbols even where the study used another organism, and not in the table's order.

Column: mmr-20-03-2073.nxml--MNC_centrality
Caption: in Fig. 2. The top 15 downregulated DEGs were analyzed in the PPI network (**Table V**)  Evaluation of the top 15 downregulated DEGs of the protein-protein interaction network by MNC centrality, betweenness centrality, stress centrality and degree centralityGNG13GNG8SAA1PTAFRHLA-DRAHLA-DRB5HLA-DRB1CXCR1TYROBPOPRL1C3AR1CORTPPYR1HTR1BXCR1
Genes (14): C3AR1 CORT CXCR1 GHSR GNG13 GNG8 HLA-DRA HLA-DRB5 HTR1B LTB4R2 OPRL1 PTAFR SAA1 XCR1

Column: mmr-20-03-2073.nxml--Betweenness_centrality; mmr-20-03-2073.nxml--Stress_centrality
Genes (15): C1QB CD163 CTSH GNG13 GNG8 HLA-DRA HLA-DRB1 HLA-DRB5 ITGAM PTAFR SAA1 SFTPB SPTBN2 TYROBP XCR1

Column: mmr-20-03-2073.nxml--Degree_centrality
Genes (14): C3AR1 CORT CXCR1 GNG13 GNG8 HLA-DRA HLA-DRB1 HLA-DRB5 HTR1B OPRL1 PTAFR SAA1 TYROBP XCR1
